Source: Rummagene, which extracts columns of genes from supplementary tables. Genes are given as human symbols even where the study used another organism, and not in the table's order.

Genes (6): HK2, LDHA, MMP2, MMP9, PDK1, SLC2A1
Column: Supplementary_Data.pdf-1-Gene

Paper: PMC11176887
